Paper: PMC5430950 (part 2 of 3)
Gene lists read by software from the paper's tables and supplementary files (Rummagene). Names were converted to human gene symbols, whatever the organism studied; row order is not kept.

Column: 41598_2017_1468_MOESM5_ESM.xls-DC-Supplementary_Table_S4_All_Module_Hub_Genes_DC
Caption: Supplementary Table 4
Genes (2329): MESD ATAD3B CHUK ENTPD6 MGST1 ITPRIP GFRA2 PTGIR SCARF1 GNAI3 FCHSD2 TRIM21 SEC23B HILPDA SNAPC4 UBFD1 KCNN1 OGFRL1 AFDN XYLT1 ASAP1 THRAP3 DYM VASH1 NR2C2AP PIERCE2 LILRA3 LRRC25 AXIN1 FILIP1L NEDD4L MN1 GALNT12 UBE2G1 DHX34 CCL19 CHST1 STAB1 LPL BLOC1S6 TSPAN17 ZNF484 ZMIZ2 TUT7 ZDHHC7 H4C16 RPS15 DTX1 OTUD1 CD302 IL19 NFAM1 CORO2A DIMT1 NCOA2 RPL36 PSD3 NLGN3 RNF175 EEF1G ISCA1 CACNA1G ACP5 SDF2L1 RBM18 ZXDA H2AJ BPGM PDS5A FAM110C SPI1 MARK3 CDCA7 NELFA RGS14 ZNF829 EXOSC10 DYNC1H1 IRAK3 PTPN4 H2BC9 BLTP3A MNDA PIP4K2C LASP1NB POGK RRAS2 KMT5A SSTR2 SLC37A2 SMG5 KARS1 AHSA1 APOA2 GTPBP2 SNTB2 FRMD8 CYGB LSG1 MRPS26 PTPN9 GBGT1 FOXJ3 FGR DESI2 NME8 ALCAM WDFY4 HDLBP ZNF257 CMC4 SLC8B1 ADSS2 PDZD7 SCMH1 CAVIN4 VHL PTBP1 SCAF8 DPEP2 SLC16A10 ORC1 SLC22A1 SPIRE1 PWWP2A TLR8 POLE3 KCNMB1 F13A1 GGCX HLA-DRB1 CAPN2 RAB39A ATAD2 PAPSS2 RPL39 CST3 TLR1 TLR2 USP1 ABCA6 PTPN6 RPL15 FOSL2 ERCC6L MRPL36 FBXL3 EVA1C RASGRP4 ENG RGMB SUMO1 SLAMF8 CLEC4F RACK1 SLC7A7 IRF5 VMO1 RAMP1 SESN1 DIS3 KMO MICAL2 FNIP1 LDB1 CHD8 RHOU WDCP ICAM1 BTN2A2 GTF3C4 GIPC3 BPTF IGBP1 ZNF827 FBL ZNF134 SLAMF9 ZNF366 GNG5 MTPN REV1 IL18BP PYGO2 RHOQ CDC42EP2 XPOT ZNF148 FAM20B SNAP47 RPL12 KAT6B MMP19 ACHE CEP57 SIRT2 NUP214 NAV2 PPP1R21 ZNF184 IWS1 RPS19 EIF3H SBNO2 GPR137B HYCC1 RPS7 LSM7 NGLY1 EXOSC9 INO80E CABYR FBXW7 ADAMDEC1 NDC80 NFKBID H2BC5 ABHD14B CLMN URI1 PTGER3 PDK3 MBOAT2 ZNF549 ZNF766 MEFV CDT1 CTSZ CD2AP WDR59 MXD4 RPL26 ANP32B XIRP1 CCDC59 IL6R ANO6 YIPF5 GID8 PCM1 EPB41L5 KCNQ3 CCSER1 CXCL9 BASP1 OSGIN1 HLX AKTIP IL24 RMND5A COP1 FCAR DNAAF9 PDGFB MLLT3 SLC17A9 RIPOR3 CACNA2D2 RASSF7 TYW1 VPS8 GAK RRP1B DAPP1 MOB3C RIT1 UBR1 FBXO5 CDK5RAP2 ICAM5 IKZF2 AEBP2 SMCO2 PDE12 ARHGAP11A SCYL3 CDKN2C DOT1L PPP1R3B TBC1D9 CLEC5A EIF3J N4BP2L2 PISD RP2 SYF2 REXO4 IL1A EFCAB14 NEU3 CNRIP1 ATP6V0D2 BRIX1 RNF2 CPXM1 ATOSA KLB DPP9 C8orf58 SP1 IRF8 GRK3 STXBP1 RAB1A TFPI DDX51 CRBN TXNDC15 NFE2L2 RWDD1 TRMT10C FARP1 MED30 ARL8B CHRAC1 FOXK2 SAC3D1 MRPS30 TXNDC5 ZFP90 SMC3 POLR1D CD40 CD1A TNRC6B AUNIP SNX5 DNAJB2 TCOF1 GPR108 AQP9 RPL22 CTTNBP2 TGDS ENOPH1 BAG5 SUV39H1 ODC1 CYP1B1 GPX3 FOXF1 MBTPS1 IMPDH2 LRRC59 HACL1 ZBTB46 CNNM2 PRPF8 BMP8A RPLP1 DHPS HNRNPA1L2 AGFG2 MRPS34 PHB1 IFT20 UBE2Q2 DPH3 ZNF383 RAB31 NOB1 ANKRD13C LRRC42 DHRS12 TNKS ARHGAP6 YWHAB ATP13A3 AFF3 MZT2A ZNF91 TMEM255B SLC25A20 ESCO1 MTHFD2L NAIP KBTBD6 A2M GREM1 RPS27 RPL3 TBCB RPL23 GJC1 CARD6 NID1 IMMT HCFC1 IL15 CDK13 GNA15 EXOSC6 TBPL1 APOO TMEM120A SLC6A12 IL15RA SNX8 COG5 ZNF10 CD300E RANGAP1 CCDC200 ATP1B3 N4BP2L1 TCF3 HACE1 SP2 PCNT PTPRO SLAMF7 UCN NPEPPS HSPA14 SERPING1 BCL2L12 RALGDS SLC1A2 SPTBN1 MCMDC2 M1AP ME3 P2RY14 TNFRSF21 SPSB3 MPEG1 GFPT2 RPL35A F8A1 FOXO3 GUCY1B1 CHMP4B ADD3 RTN1 FLII POLR3C CALR ACTR3 SUPT6H LTBP4 PRCC STK35 EBI3 ZNF107 PRKCZ BEX2 ZNF146 RPS29 ABCC4 ATG2B ACSL5 LILRA1 CREB5 TNFRSF6B DHRS9 CENPT CARHSP1 ZNF718 KYNU GATA3 DDX52 TOMM5 ASF1A CD59 SPHK1 HMG20B ARK2N DPYD TSLIG3B PSMA6 CD163 TRIM35 TGM2 TMEM87B NINL HLA-DQB1 RPL34 CD300LB GK KIAA1191 NFKBIZ RBM26 RPF1 TMEM126B LAT2 LHFPL2 CXCL1 SOCS3 TMPPE IL17RA ANKRD17 AHCY GJB2 PMFBP1 SDCCAG8 KCNE1 SIGLEC1 MB21D2 ENTPD7 MTF1 RPL41 HLA-DPB1 MMP12 MFSD8 SLC24A4 UBAC2 KCNC4 KIF18A COXFA4L3 WDR76 MROH7 CGN ARSB ABRACL RPS12 TRPS1 TUBA1A NR1H3 CASP2 PFN1 GPR157 VDAC1 ENO3 HSPA9 TUBB4A MALSU1 C1QA MTSS1 CSF3R DCXR PTX3 SLF2 VPS13B TMEM38B CKAP2 PLEK ARPC5 MMP10 EPOP NHERF1 PA2G4 GPR107 TIGD3 JAM3 MRPL34 FANCE STIM1 TPRG1L HCK SLC43A2 CHD6 RRP36 RPSA VPS13C NR6A1 FNDC3A TXN GRPEL2 ZNF34 VEZT CD1C H3C12 TUT4 TAF4 TARDBP NOP56 WDFY1 MYO5C LUC7L2 FAM117A NUSAP1 CEBPB BAALC OSM RBMX RRM2B OGFOD1 RGL1 BAG4 DAB2 BANK1 FSD1L C3 FLT3 SPRED2 MOAP1 KIAA2013 ZNF473 GNL3 ME1 HSPA5 CTNNA1 SDR39U1 ZNF33B TOR1AIP2 PPRC1 AKAP8 C12orf76 KIF22 YTHDF2 ABTB2 ANKRD54 LITAF RBL2 RPS2 TTC14 TLE5 CYSLTR2 THUMPD1 EIF2S1 ZFAND2B PNMA2 GMCL1 P4HTM PDCD2L DDHD2 MCEMP1 ITPR3 MTURN MPP1 RAB20 HIF1A SPRING1 IL10 LOC728392 LARP1 COX14 KATNAL1 LSM14A HVCN1 NDUFAF4 WNT5B IDO1 ATAD1 SERF2 ZNF420 CMPK2 MAP2K3 PRKD2 PIK3C2B GPR137 MALT1 DUSP28 ZNF286A ACSS1 EPHB2 ANKRD18A AP1AR ZNF830 EEF1D LGALS8 RPS6 RNASEL CSF1R TBCD CD207 NOCT TRIM8 ZNF506 THAP12 TTC13 SWSAP1 ENTR1 AFG2B HNRNPR PMPCA CPVL MMS19 SUPT20H ZNF566 UTP4 LYN ATF5 ADA MCM7 CALU ELOF1 CSTF1 RPL14 CAPZB MAP3K4 EP400 TNFRSF14 ZNG1B DOCK4 MS4A4A NRP2 ALDOA ABI2 ADAMTS14 NMT2 RABGAP1L URB2 SNRK VCF1 TBK1 CC2D2B EPC2 ALAS1 EIF4B TMEM52B TYK2 RIPK2 PDE2A SNAPC1 CYBB PIP4P1 NUP62 RAD1 MYO15B GPIHBP1 MGAM NSA2 N4BP1 KDELR1 APOL2 PATJ PLPP5 IRAK2 SIGLEC9 TGFB2 PELI1 UBP1 AMOT MIA3 MNMIP1 COX17 BTBD9 RPS5 MCMBP EEF1B2 ORC4 GJA3 EIF3A FLT1 DENND2D CNNM3 H2BC21 ABL2 EIF2S3 GPS2 MAP4K4 FOLR2 WNT1 FBXO9 TASL SF3B3 PRKD3 ANKRD37 SOD2 IFI30 HDAC1 MTA2 SOX12 POLR1E UBE2G2 CSPP1 ALDOC RAB11FIP4 MYO1E PTPN2 TGFBR2 RPS13 SLAIN2 TREM1 SGTA SMG9 RAD18 RPS3A ITGAM RRP7A ZNF354A CFP LILRB2 H2AC7 TP53INP1 CAPRIN2 ATG13 DCAF12 SEMA7A RDH10 PLA2G7 IL33R DUSP12 MAN1A2 UBE4A SLC25A5 NCDN SLC6A7 C5AR1 BTN3A1 SPIN4 COMMD7 S100A10 MTX3 PHACTR1 RPL24 SLC25A51 GPR141 CNOT11 HNRNPF MAD2L2 ZNF548 SIGLEC10 DNAH17 FTH1 TIMD4 POMGNT2 ATP5IF1 CBX7 COL6A2 NMT1 ACOT11 NOP16 AXL EYA4 ZNF749 CLEC10A ELOVL7 RIPK3 KLHL8 BTBD1 ERP29 SCN5A LRWD1 BICDL1 P2RY6 H2AC25 SND1 SYPL1 NEK1 ARPC3 BCAS2 BMS1 APOL1 ADCK2 PBDC1 IGFBP4 H2AC11 MACIR ALPK2 OPTN SPAST CPED1 LMTK2 KCNQ1 TSHZ2 H1-2 PRPF38A NUMA1 ZNF75D COPA EIF1AD MYORG NAP1L4 CLSPN JADE1 DNAJC27 SLC9B2 PTPRE GLMN RAP1GDS1 LIN54 TCHH CCNQ BRWD3 TMEM116 RUSC2 HNRNPL EMILIN2 CMTM4 CAMK2G CD209 CSRP2 NCKAP5 CIRSR ANPEP NECAP2 SEC61B SPTAN1 INAFM1 ASNS MUC13 BTBD6 TRIP13 FMOD FBXW4 CSNK1G3 UBXN2A WDR74 ST18 CYP51A1 MRPS31 AMN1 TAF1 GON4L DDX47 IFNK LIMK2 TUBA4A CD46 ZNF296 PTEN NAP1L2 COQ10A DCANP1 ATG9A CEMIP P2RX7 ADGRE1 ATP2B4 RPL18 BROX GOT1 LBR RHOC ZNF710 EREG CD163L1 GATAD2A FBXO30 FTL BTBD10 TOMM22 DPH2 ZNF282 EVA1B KANSL1 TEX264 TBC1D19 PSMD6 SLBP FAM120C MEP1A PLA1A LMCD1 BCAT1 SMG7 KLHL36 RAB4B KLF13 ELAPOR2 GSTO1 UBALD1 ORMDL3 CTBP1 RUSC1 NOP53 UTP18 CENPN SNU13 EMC3 PIK3IP1 ZC3H13 SLC36A4 EIF2B5 MKRN2 DCAF6 ADPRH TNFSF13B GPD1L CEP120 PEX14 AFF1 CLIP2 POLR2M AFTPH ZNF555 TRIM14 SQOR METRNL ING2 CXCL16 TMEM245 FES TMEM39A DNAJC3 GDE1 KCNRG BCL2A1 ADM TMEM176A WIPI1 NLRC5 MPRIP SQSTM1 RAB7A CCR7 ATP6V1B2 DNLZ ALOX15 CS RPL36A SLC9A7 HEXA BID BUD23 TCF7L2 CHCHD7 NSMF MARK2 CCNE2 MRFAP1L1 ZBTB44 GIMAP2 FGL2 ZNF652 SPIN1 VAMP2 RFC1 PPP1R3E RALGPS1 TTYH2 DGKZ TBC1D20 FCGR2B C19orf25 TMEM109 TYMP SEC24B RTN4IP1 PDP2 SLC12A2 CDC50A WTAP ZDHHC9 TKTL1 SRSF2 PDLIM7 HDAC5 TASOR2 AP1S2 MARS2 CLEC1A LMF1 EIF3CL ARF4 MAGEH1 PGS1 ZDHHC11 CBLL1 SCN9A KIF20B PXDC1 ABAT FBXO32 GNA12 CHMP1B NUB1 CSNK1G1 MMP9 E2F3 ZBTB35 CLEC4A RBL1 SLC1A4 IK FAM168B ERGIC1 SF3B5 ACTB MFSD12 ANKH CCL17 CHAF1B AOC1 CYP27B1 CXCL3 ZNF597 ZNF664 CCRL2 CUL1 CYSLTR1 GINS4 RNF139 CDADC1 TIFAB MANBA RPS14 HTATSF1 LRATD2 DBP NFATC3 SH3BP5 CD180 EIF5A CLINT1 CBX1 PDHX ZNF697 ANXA5 CBX4 KDSR LILRB5 TSSK4 NINJ1 FUT1 TLE2 NDUFB6 APMAP COPS2 MACF1 BMAL2 LPCAT4 ZSCAN25 BCL2L2-PABPN1 CPEB4 LDHA SLC43A3 PDZD4 CCNB1IP1 UBE2J1 DIDO1 WDR53 CTNNB1 MAD1L1 ZCCHC14 UBE2L3 DHX15 WEE1 CXXC5 MFSD11 SLC11A2 MINDY2 NPHP4 SLC31A1 CDC7 AXIN2 GOLM1 PIPOX C2orf92 PRKAA1 RALA ALPK3 MYB TBCC MAN2B1 GMPR2 GNG7 TMEM132A CD80 SRF WDR49 WDR89 TFEC AKAP1 AGO3 NUP160 DMXL2 THAP11 C15orf61 TIMM10B GLG1 FCN1 CALCRL MPHOSPH8 DAPK1 PEAK1 ACTN1 FAM43A CYP2S1 HLA-DQA1 TNFRSF11A ABCF3 SHISA4 SET CYRIA ITGAX TSSC4 CD320 HDGF BTAF1 ARHGAP22 RNF7 TES LNPEP SUN1 CLEC7A ZNF516 DRAM1 NDUFB2 IL20 ARHGAP10 IRF2BP2 MFAP4 BMP6 PARVB ERCC5 RPL11 MAN2A2 CTCF SLC25A1 ALOX5 FADS1 ATP8B4 CCDC97 CLN8 CSTB SLCO5A1 RAP2A CXCL2 PRKCA HELQ MXRA7 GPC5 HSF2 SF3A1 HENMT1 MNT MIDEAS THAP2 RIC1 SPACA6 CD83 LRP12 RMP64 SP110 DDX46 AP3B1 ARHGAP35 RAB21 ACOT2 PPBP LMNA OGA TMA7 CNGA4 ZFYVE16 SIGLEC14 ETV3L TMX4 STX10 RANBP10 RPL31 IRS2 OLR1 TSPYL4 DCLRE1B MPZL1 ERG28 LRCH1 CTSL DUSP7 SLC25A26 HDX RPN1 DEXI PSME2 MTMR9 VSIG4 B3GNT7 BLOC1S3 IGSF6 PGAP1 LY96 MARCO MSMO1 CDK2 RFX7 FAM177A1 TMEM265 ZNF689 CDC25B ASTE1 CTTNBP2NL TPPP CEBPG TTLL5 KANTR MRPL32 TAF3 KRI1 ANKDD1A CHRNE ZNF622 TBC1D30 ASB6 SHISA5 USP10 RASL11A GTF2IRD1 SACK1D NBEA RBBP7 G0S2 DTNB PLA2G4C ECI2 TTC1 PC ISG20L2 TRIM33 EBF1 NDUFB8 KIAA1958 EEF2 PLP2 LDLRAP1 RPA1 THYN1 ZUP1 NFKBIA AMPD3 TRNT1 PIP5K1C DNAI4 MGLL TYROBP RUFY4 LAMP3 NCF1 MYNN PUM2 STOM CD33 CCP110 PPP1R3D ASNSD1 ARAP1 RPL10 EID3 LARP1B UVRAG BMP2K CD1E PRKAG2 DBR1 ADPGK ZNF600 DCAF11 CEP97 TNFAIP6 TBP KTI12 MAP3K11 TAF8 TLK1 IKZF5 TMEM184C RPS25 GPX4 CFAP97 KIF21A TBC1D12 SH2D3A NOP14 TICAM2 FPR3 LMO2 HDIP1 RSL24D1 FASN RNF126 ADAMTSL4 ETS2 C1orf50 ZNF48 PIWIL4 ADAM28 PTPRA RPL9 NCF2 SEMA6B BTN3A3 RPL35 SLC9A8 SERPINA1 METTL25 HLA-DRB5 CEBPZ GADD45G TULP4 UPB1 ZNHIT3 SERTAD2 CEP295 H2AC12 NUP210 C1QTNF1 DTNA FBXO3 MAF ATP13A2 MOSMO MGAT3 GLCCI1 LIPN PAFAH1B2 G6PD PLAT DENND5A RDH13 TTF1 NAMPT RNASE6 UBA2 CASP1 UBA6 FCER1G TPM4 TRIO CASK IMP4 SLC35C1 PITHD1 TNRC6A CTPS1 KCNE5 ENPP4 CBFA2T2 AREG PIGH SFPQ CBFA2T3 CEP170B NPM3 RPL13A MS4A6E MED10 DNAJB11 C1GALT1 PTMA NECTIN2 HSD11B1 RND1 COPS7B KCTD10 SAMD12 UBE2V1 LIG1 LGALS2 FYCO1 GGTA1 ADIPOR2 FCGBP PILRA SLC71A2 ESS2 BRD7 BBS9 STN1 GRAMD2B PPWD1 ACBD5 RFX8 TNFRSF9 LYZ COL5A1 DARS2 IQCN RPL8 DNAJC9 TUBB2B MAD2L1 STEAP1B TRDMT1 SRC PTCD3 TDP2 KPNA6 TTC3 CD68 CARD16 CBX3 ZNF276 TMEM64 IL11 RAPGEF1 NOL11 MS4A6A PANX2 TLR6 KLHL5 CD36 XIAP BTN3A2 RBMX2 LY86 MTRR UBE2Z TAF6 LSR PALM2AKAP2 KDM2B PPIF E2F7 ARRDC3 MYOM1 FAM217B FCER1A RASSF4 NCOR2 POLE4 JARID2 PLEKHH2 SSR2 APOBEC3A RPL27 VENTX CCL3 BCR TNFSF10 RPS6KB1 RPS3 MS4A7 UBTD2 SACM1L EPS8L3 STX4 ROBO3 RRS1 SLC11A1 CDCA4 HNRNPUL1 DDX27 VAV2 INSM1 MAP7D3 HPD PKP2 CITED2 KAT7 VEGFA CTSH CEP170 PDE4DIP TMEM160 SEC61G SMARCA2 TARBP2 CDC40 DIS3L2 RBBP4 CFAP36 PCNA ITGA1 TALDO1 MAZ PKM GPR35 GLRX5 JAM2 PCNX4 MED12 H2AC8 CTDSP2 SERPINB1 SQLE PHF11 GNG8 MCOLN2 TAMALIN G2E3 RPL13 DDX18 SRSF8 S100B USP21 SPCS2 FURIN SGMS1 MARCKSL1 EDARADD ADAM9 AKAP9 PDZD8 NTN1 PDXK RCHY1 TRIM13 PGM3 SRA1 HAUS3 IL1R2 RPS27A GPR161 NCAPH2 NCBP3 SLC8A1 C9orf72 VCP PRR12 ARMC9 SMOX ADGRD1 FHIP2A FNIP2 GYG1 SLC15A3 DLG4 RSAD2 ATOSB IMP3 PTPRN PPHLN1 LILRB4 AKAP12 ABHD12 LILRB3 TPR ATP6V1A C17orf58 SLC26A6 PRR13 GPR84 RPL7 CYB5R4 BRD3 CXCL5 CD1B PLAGL2 ADO ZNF721 SLC37A3 NOP9 MAP4 CRIM1 TAPBP CPM PHYKPL UBAP2 RPS4X TOPORS LINS1 SREK1 MS4A14 TOPBP1 RPS19BP1 PTCH1 RSAD1 ST6GALNAC4 SEC22C CALM2 CRTC3 CLIC4 TOR1AIP1 ZNF263 DDX20 ABI1 TLR4 MYZAP CDK5RAP1 TOR4A ARSK SBDS CCAR2 ADAR SNN ERP44 PPIG HAVCR2 CTBP2 RBAK IGF2BP2 SUN2 WDR47 ZNF100 DSE CIITA SPECC1 HSPA2 MTHFD1L ARMC8 FCGR2A SLC25A37 DDI2 ULK1 RPL10A LDHAL6B ATG14 GNAQ LSM4 PARP1 GALNT3 KIF3A NABP2 CPSF6 KDM1A BRD10 RASD2 DCTN6 ZNF398 CXCL13 STRN MITD1 PI4K2A SLC9A1 EIF5B CCDC186 CD274 SURF2 SESTD1 TRIM59 ZNF142 PPP1R13B ZFHX3 ZBTB49 NPM1 SUPV3L1 ICE1 PDCL DOCK9 LIMS2 GPRC5A PAIP1 QSOX2 MRC1 CRIP2 BICRAL RNF44 HAVCR1 PNPLA6 STK38L TC2N TRAK2 ERGIC2 CD63 OLFML2B EIF3K DKC1 ROBO4 CMTM6 PGM1 OSGIN2 DYRK3 TOM1 NRBF2 RANGRF DENND1A GTPBP4 BYSL CD86 GJC2 CCR1 ZC3H15 SPOUT1 PPP2R5A COA1 TRIM23 WAPL PMAIP1 ACLY SRGAP1 GLS PDHA1 TRNAU1AP DCUN1D4 INPP5K NR1D1 POLR2K SMAD4 UBAP2L VCAN GABARAPL2 MAN1A1 SLC7A11 PTAR1 ARPC1B ELP2 CTSS EIF2A IDO2 RBBP5 CHIC1 MCTP1 THG1L APBB3 FAR2 ZBTB38 RPL6 CNBP RCBTB1 PATZ1 NOM1 USP14 LYAR RPL27A CALHM6 KLHL7 CACUL1 TMPO ZC3H8 CLIC2 TDRD6 INTS4 ARPC5L IL1B WDR1 NPRL2 AGPS ZNF264 CLEC2B MINDY3 SNRPB2 LILRA6 TEKTIP1 TIMP1 ZNF121 ACAD8 SAT1 ZSWIM4 TADA2B HLF PLEKHM2 SLC25A4 RHCG PRKAR2A NEURL3 TGFBR3 MEAF6 RPL4 NUMB ATXN3 FBXW2 RPL23A CX3CR1 PSMD14 SSR3 TM6SF1 SOD1 BCL9 FTSJ3 SIGLEC5 CXCL12 NDUFS5 RORA IRF3 CHML SCYL2 GIPR NIBAN2 NXT1 RASGEF1B TOMM34 RPS6KA5 ZNF345 REEP3 MAPK14 CASP5 SMARCC1 SNAP23 UTP11 CUL4A FAM91A1 TRIM41 MAGED2 RNF187 DZIP3 CDYL TPRA1 FAM222B NRGN GAPVD1 PTPN12 ZNF384 HMOX1 GPX1 RNF144A OSCAR DIPK2A C9orf78 RFXAP RPS9 TMEM106A TXLNB SCARB1 RPL17 AMZ1 POLR3K ZNF227 STXBP2 IGSF21 ATG4A HM13 FABP3 C5orf24 PLCD1 ATAD3A NBDY INTS15 METTL22 SWAP70 PADI2 PIK3R6 ETV3 STXBP4 PRAF2 NBPF10 RPL38 DCAF8 RPS10 SMAGP DPYSL2 DNAJB5 COPS3 TRAM2 PAK1 ACSL4 FBXO45 GBP1 RPL19 PUS10 NF2 CYRIB H1-4 AHDC1 EIF4E3 SGK1 TTYH3 PLD6 DNASE1L3 P2RX4 AVPI1 RPS15A MPHOSPH10 SPP1 WDR91 ZNF280C TXNL4A SAMD4B ANKRD27 H1-3 RPL29 SLC2A5 C21orf91 RASAL1 RBM27 PKIA TCF20 AKR1B1 CEP95 PKIB ENO1 RASA1 SLC4A3 TET2 RPL37 NUCLEOLIN CTSB ARHGAP31 BICRA PARM1 DACT3 LIME1 IL1R1 TSPAN14 RP9 SLCO3A1 PRKCB REPS1 BACH1 PARP14 MTERF2 MRPS14 FOXK1 RBM34 SMARCD1 NONO STT3A WBP2 PAX8 DAGLB TFE3 SRSF1 NAF1 TXLNG MXD1 ZNF580 HERC3 RPS21 PDCD7 RPL7A RPL32 LILRB1 NCEH1 TAOK3 KIF11 SRSF6 MCM6 RBM8A CCDC68 RPL28 TTC39C FIP1L1 TRMO CDH23 MEIKIN SLCO2B1 GSAP SLTM PLEKHM3 SNRPA PPP4R3B USP25 CXCL6 ALDH3B1 CFAP20 USP34 C1orf54 ABCD1 MRPS25 PAXBP1 ST3GAL2 UBE2D1 SLC7A6OS R3HDM1 SLC6A6 LYST ABCB6 CAMK2D SDS LRRC58 EHBP1L1 HMGB1 EPB41L3 PDCD4 SUSD1 BBS7 CEP290 TMEM176B DDX31 ADAP1 UBL4A TBL1XR1 PPP1CC POLR2C BMP8B NCR3LG1 GNL2 NEU4 RINT1 GCDH CCL20 FGD5 NACA PLSCR1 ACVR1 FAM8A1 TMCO6 POLE FSCN1 NFRKB TMEM255A PRDM10 LMO4 TUSC2 ENTPD1 ABHD17A BTK CWC15 IL23A RACGAP1 SMARCD3 SMTN TNFRSF25 CCT8 MCM9 H4C3 SNAI1 CRCP CMIP FMNL2 MGA SREBF2 POMT2 USF2 ATP6V0E1 RTCA NGRN FAM117B ELAVL4 IFIH1 PLA2G6 PPP4C MRAS METTL3 THRA FNDC3B ZNF569 APEX1 TNFAIP2 UCKL1 RPL18A TRPM2 ZNF571 CD93 ACOT9 LAIR1 CSF2RB MMD HUWE1 ZDHHC8 STARD8 PDCD1LG2 IL4I1 MPV17L2 NEK6 CCL18 RPSA2 LDLR SNTA1 TLE3 CAND1 ZC3H6 TAF9B TFAM RIOX1 CD300C UBQLN1 MTERF4 PSIP1 PDCL3 INTS13 PPFIA1 PREP TMEM161B KHDRBS3 BCL9L BRD8 CDK14 ARHGAP12 SETD6 ZNF367 MSR1 PURA PEA15 TMCC2 TSHZ1 ESR2 SDC2 ZMAT3 TOMM7 ALG2 GAR1 MBNL2 RANBP1 EIF5A2 RPL30 DR1 TRIM62 ZNF570 RSL1D1 SGF29 C3AR1 RPS23 SERPINF1 KIZ CNIH1 RHBDF2 SNRNP70 COMMD6 CPEB3 TWSG1 SLC25A19 RPL5 DDX23 CWF19L2 AATF EDC4 GPR162 FCER2 CCDC88A CCDC28A ARHGAP18 HTR2B ELP1 ATP6V0D1 DDX54 SIRT5 HOMER2 ADNP FAM174C USP12 POLR2B SNX10 CD14 ZBTB24 ADAMTS10 SMS CHST2 ELK1 STRIP2 AIRIM C12orf57 MEF2C GCKR EPGN HOOK3 PUS7 MSANTD3-TMEFF1 PTDSS1 CCDC86 NFKB1 RNF130 SLC41A2 TFIP11 TRIM37 AP1S3 ATP6V1C1 TPRG1 NPR1 BEST1 RPS11 CAMK1 MID2 EIF3M TTC9C FCGR2C RPL22L1 SYNE1 GTF2E2 ADGRG1 PGD NOL10 OCIAD2 USP4 PPAT SIRPB1 MPZL2 DDA1 SLC9D1 RUBCNL TXNL4B C5AR2 CARD9 CD2BP2 SLC10A3 FRAT2 KBTBD11 PID1 FLYWCH1 ORC2 RNASE1 SLC30A4 TICAM1 FLVCR1 FUT8 NUDCD2 KCNK13 CD22 DYNLL2 CCDC12 SOS2 NOTCH1 SYN1 SLC44A2 SERPINE1 RPRD2 RPLP2 C1QB ANKRD39 TSPAN33 UQCRB RBM4B ATXN7L1 TEX14 MSANTD3 RNASEH2C FAAH2 EBP ADAP2 GNG4 C2orf69 SSB TMEM248 OMA1 NOLC1 MEN1 NCK1 CCDC85B NEMP1 THBS1 RCOR3 AMFR ASL PRMT2IP RPL37A MRPS5 ZMIZ1 NTRK2 DHX9 SHB SLC2A6 TNFAIP8 MDM2 INHBA AGAP3 C1QC HLA-DRB3 ADNP2 RNPS1 EEIG1 YJU2B RORC CACFD1 TIFA ZNF574 CCNA1 CARNMT1 HP1BP3 VIRMA POLR2A CXCL8 OPN3 KANK2 UNG FAM120AOS USP53 AUTS2 INSIG2 ABCA3 INPPL1 DCP1B ACP1 PICALM LTBP3 FAM53B FXYD6 BCL11B SYNE2 REPS2 NIPAL3 FGD2 INF2 HIP1R CTNNAL1 PTGS2 TVP23A FDFT1

Column: 41598_2017_1468_MOESM5_ESM.xls-T_cell-Supplementary_Table_S4_All_Module_Hub_Genes_T_cell
Caption: Supplementary Table 4
Genes (1630): CSKMT MTHFR APP ZNF335 FAM78A CRY1 GPR82 TECPR2 RNF157 FRY APLP2 SPN MICAL2 FBRSL1 CD276 GBE1 NUBP1 AFAP1 CLTC HES4 PLCG1 HINT1 SECTM1 PALS1 SH3BGRL PHF3 PRR5L YPEL3 MITF MYO18A SYT11 RNMT POGZ TMEM158 ST3GAL6 THEM4 AMZ2 STK3 TNIK MCM5 GLYR1 IL23R PCGF2 VPS26C FXYD7 PRDM2 ANKRD12 CORO1C HBEGF WARS1 CORO7 FKBP2 GPR174 PDIA3 POFUT2 CD48 DNAJC7 NPL POU2F1 FYB1 IL2RB RESF1 ICOS FOXN3 C19orf53 MSI2 IFNG EMC9 IL13 JADE3 PTTG1IP TMEM243 PPP1R2B PREX1 JUND AGAP5 TAX1BP1 LRSAM1 DNAJC15 SH2D1A RBM12 DNAJA2 ZNF821 UIMC1 ITGAE AP4B1 KLRG1 DBNL ATP6V1D SIRPG NANOS1 NHEJ1 DUSP1 RTL6 PPP1R2C HOXB3 MYD88 ZSCAN9 SEC22B SOS1 DGKA ERV3-1 SPAG4 SYNRG MASP2 CLIC5 IL7 SIDT1 SAV1 PPT1 KIF1B GARRE1 LPAR1 ARHGAP24 QPCT IDI1 TBC1D8 CCDC57 MVD KBTBD2 IGF2R SLC71A1 ATP1B2 SOCS4 TAF7 ATP2A3 TRPM4 SEMA4D CASP3 GAS2L3 ELK4 TSPOAP1 MACO1 ZNF518B SELENOP STAT2 EMB PITPNA CTLA4 GNPTG SPART APPBP2 SBK1 MR1 CENPS-CORT CDV3 VPS37C SASH3 ATF7IP MOV10 GOLIM4 APOBEC3D POLR3E SPATA13 OCRL GSN RUFY3 CENPC RTKN2 FBXO42 STIM2 METTL9 SLC23A2 PRKCH TFDP1 RYR1 ANXA2 ABCD2 SNX11 DGAT2 VCPIP1 GATAD2B WDFY3 LGALS3 EZR TM2D2 SEMA4A MAP3K3 TBC1D24 PHACTR2 GPRIN3 WNK1 AP2A1 MFNG PTAFR NDUFV2 HERPUD1 IKZF1 WDR48 FAM76B CNKSR3 NUCB1 TUBA1C PLXNC1 GANC GDI2 SFT2D1 ZRSR2 PRRG4 KPNB1 JMY NOP58 LCK RRAS BLTP1 TTC7B CALHM2 PNPLA2 SHTN1 VPS11 RO60 TCF7 CNOT6L ETS1 CDC14A NBEAL1 DPP4 NPLOC4 PLXNB2 HELB NRDC PTPRC TMEM131L RAPH1 STAT6 ACSL3 ZNF189 SNURF ARFGAP1 SAMD9 RAB39B IER5L LRRC28 AP2S1 CD2 LUC7L3 RPS20 MMP14 HMGB2 ZCCHC3 NR3C2 PDXDC1 HERC4 ACSL1 SIRT1 UBXN6 STMN1 PRKX HECA ANKRD11 ZFP36L2 MYPOP SLC45A4 XPO6 CA2 CHM HNRNPDL PPFIBP1 PRDX4 HERC5 OVGP1 NBN GZMK SGMS2 CAMK4 CSGALNACT1 RAD51C TERF2IP ARHGAP17 MAN2C1 CDYL2 LRRK2 ANXA2R NUP153 SGPL1 NSMCE3 SYTL2 CACNA1I SLC25A29 RSBN1 ATG2A DERL1 ANKRD13A LPAR2 SRD5A1 JADE2 GTF3A PIK3R1 DDX24 GNPTAB KLHL11 HEG1 INTS6 NSD3 ARHGAP30 PHC3 NEB STON2 TNFRSF1A ZBP1 TCAF2 SHLD2 MUSTN1 CTDP1 LY6K BRCA2 NCAPG2 UGGT2 NUP50 CEACAM19 NCAPH MAOA IL10RB TCF4 RAB33B STK17B MTFP1 ATP2C1 ASXL2 SAP30 MEX3C COX6B1 HIC2 PYGM SYNGR2 CSF2 C3orf62 DBI PXN USP42 BCKDK NUDT1 STRBP SNX25 ZFP1 KANSL1L ELMO2 KIF23 CSNK1A1 KIF2A BBX BACH2 ZBTB1 CHCHD2 BORCS5 RNF32 IP6K1 STARD13 PDP1 POMP EPC1 IFI16 HEBP1 SPR NR1D2 SIRPA SLC25A38 CARD8 PON2 MTMR6 AJM1 PHF20L1 OLFML3 SLC29A1 ZNG1A GKAP1 PGPEP1 DHTKD1 EGLN1 SH3BP4 H1-0 TSPAN4 ZNF638 PFDN2 AP3S2 MTO1 TMCC3 HSPG2 CAPG GALNT2 MXI1 ZNF165 ITM2A PRNP CNTNAP1 DDTL BEX4 PROK2 ACTR1B CELSR3 GATM IFITM2 NEMF TANC2 ACSF2 ARF6 CD69 KPNA5 TRAFD1 GCNT2 SFR1 PSEN2 LCORL HEATR5A ITGAL NRARP KLF16 CAMKK2 PHC2 MYLIP PRKACA ZNF567 DYRK1A SLC1A5 TMEM51 LRP8 SLF1 LSP1 TRANK1 AMD1 ZNF831 TLE1 FAM241A PHF8 HBS1L CHP1 ITPKB GAA GALNT10 SFMBT2 SOX8 CREG1 HIP1 ALMS1 HMCES EGLN3 ISYNA1 ZC3H12D CEP152 KIAA0930 MYO7A CD5 NEK3 ADIRF RASA2 LAPTM4A CXXC1 NAGA CAMLG IFT172 PLN TPP1 USP20 STEAP4 EPS15 NELL2 CD27 CABIN1 H2BC12 MAP4K2 ACSS2 MYO5A AHCTF1 NEFM NDRG2 SARAF PLEKHA5 YPEL1 MBNL1 HSD17B12 PTPN22 ZBED4 KCTD12 MSL1 CPNE7 PRAG1 PJA1 SIDT2 NME9 STX6 HSPBAP1 TBX21 TRAT1 ITPRIPL1 MED11 RAC1 OAZ2 DCAF7 HPS5 AKR1A1 RAD23A PSMC1 PLAGL1 PHF12 CEACAM21 WDR6 FBXO6 TACC3 TMEM156 IPCEF1 NUMBL GGT1 SCIN FRMD4B GRAMD4 CDKN1B CCDC141 DOK6 ODF2L RAB27A SLC38A1 KLHL21 ZC3H12C CNOT1 AHCYL1 MED29 VSIG10 TMC8 LZTS2 SLC6A20 FLACC1 SPIDR LRP1 PSEN1 MED17 ATOX1 DUSP16 SPINT2 SLC41A1 RIPOR2 IL32 ARAP2 NPTN SART3 PPP2R5D PLEKHF1 ABR TENM1 MTMR10 MTCL3 ABHD18 FBXL19 UST GRAP2 SLC10A1 IDS GSPT1 GYS1 BCLAF1 PBXIP1 ZBTB11 ZNF266 MSRB1 MACROH2A1 SBNO1 DUSP3 TMC6 AK1 RASGRF2 PLCXD2 COL5A3 RCN1 SIGIRR ZNF117 MMP25 PRG2 NAV1 ARLN ABHD17C RAB8A GPR15 F11R DSC2 PLXNA1 ARID5B UBR2 BLVRA FGF9 GFI1 KHDC4 ZNF649 ABCA1 EIF2AK4 FABP5 TGFBI TSC22D3 SLC25A30 SERPINB6 CCR10 STIMATE POLG WNT10A ZNF709 LEPROTL1 ZBED2 DNAJB12 PANX1 SRSF3 KDELR2 CBFB PASK ARG2 TENT2 BUD31 ZEB1 SNRNP48 NRIP1 PDGFC PHLDA1 MBP RNF41 SORL1 ZNF331 STARD9 CTC1 CHD7 TMEM63A ERP27 PRRT2 CNTRL TLK2 IL13RA1 CCDC88C RNF138 FBXO31 PLAU N4BP3 BDP1 COX5B CDK17 HPSE PPP2R5C KLHDC4 IGSF8 RNGTT CPQ PLD2 VAMP1 ANKRD50 TRIB2 CCDC91 UBASH3A STX1A GPRASP1 PLOD3 SLC19A1 CCNG1 SIRAL2 SFI1 MTRFR GOLGA8A CHST15 ACVR2B TMEM170A NKRF SPAG1 SBF2 COPE PLXDC1 AMIGO2 ZNF385A RAB32 TIAL1 SP140 PPM1G SRP14 ICAM3 RNF103 C22orf23 FUBP1 UBE2E2 SFXN1 PURB ARHGEF10L HEXB EML4 MEF2A ATF6 ANP32E SV2A TNS3 TTN TWIST1 BAIAP3 SRPK1 NPTXR LYSMD2 ARHGEF11 RNF38 GAS6 ALDH2 FLVCR2 CCDC7 PEDS1 H2BC15 JAKMIP2 FHL3 RPS27L RAC2 GNG2 TSPAN3 DDX21 PAXIP1 CAMK2N1 FEZ1 CCL22 MCAM MAN1C1 LRRK1 ANKRD36B EHF RNF121 ERF PRKCQ COL1A1 RECK NIN UFM1 GOLGB1 ZNF79 CUX1 TDRD7 CERCAM KLHL17 SEL1L3 GLUL SLC25A13 PGGHG NXPE3 KIAA0825 SAR1A EVL RNF113A MPP3 LMNB2 ZFYVE1 CSPG4 CBLB RASGRP1 JAG1 DCBLD1 CDCP1 BCOR VRK2 SH3PXD2B NQO2 PCNX2 NOP2 RAB34 SLC25A11 NCKIPSD USF1 TNRC18 H2AC15 NR3C1 CFL2 CAMSAP2 SS18L2 LATS1 PTGR1 DTHD1 KAT6A GNAO1 EPB41 CREBBP ARF3 RNF166 TIPRL INPP4B CYFIP1 MLX PLD3 KANSL2 ZNF644 TBC1D13 UHRF2 BAHCC1 TTC23 MYBL1 GPR75 CLCN5 GALM TGFA CEP85 FAM169A ILF3 WHRN CYTH3 CKLF DEF6 LHFPL6 RDX NIPA1 ZFYVE26 AKAP11 CEBPD CD160 ACTR5 LAD1 ARHGEF33 GPR18 SELL IFNGR2 TIMM17A OGT CLU IL1RN MED26 CNTLN CDKN2AIP CCND3 ATG7 NPC2 RNF19A THBS4 PRCP RNF4 SNX29 PPM1F IQGAP3 PLGRKT ECM1 MPHOSPH6 IFNAR1 ZBTB21 PARP8 LRP2BP TMEM200A NOTCH2 SCD CDK8 PI16 PRRC2B PCBD1 ILF2 MAFB HSH2D SPG11 METTL4 RNF149 RSPH3 PPIL4 NASP ZNF483 IL17RB CHERP PARP10 BRD9 IFITM1 AP3M2 RIPK1 PNISR HCAR3 NAPB FOXO4 SLC38A2 ETV1 MAPKAP1 CLCN6 GDF11 SUPT5H ARAF BUB3 SNRPA1 EPG5 ZNF451 C2CD2 CASP8 PIK3CD SIT1 CPNE8 MCOLN1 TAF5 DNAI3 CCDC66 EPHA2 S1PR4 TARS3 CTNS RECQL VDR SLC15A4 PRR29 SELENOS RUFY1 THRB LAMP2 RIMKLB PIK3C2A IL2 CD247 ACD GPR153 CD3E OFD1 ZNF69 NOXA1 BCL7B VAPA FBXO33 SRSF4 GNG10 SLFN13 NUAK2 COPG1 MANBAL ARHGEF39 TFG ZMYND10 POLB TUBGCP6 MFSD1 YY1 GCH1 CCNT1 ICAM2 MSL2 RNF217 PLIN3 GZMA NRP1 SLA2 TOB2 FAM222A RICTOR CCR2 CD7 CLSTN3 CD28 SLFN12L HSPA4 GIMAP1 KDM6A SEC14L2 TBC1D2B ZAP70 MPZL3 PCGF3 ZNF185 ABCA2 MYDGF ZNF529 PPM1A TNRC6C LAT LTA4H PRP4K TCEAL9 TMEM131 USP32 TARP POLD4 CCR8 LRIG1 FOXJ2 ZNF532 TNKS2 SC5D MAP1A BRD1 CCS DBF4 RPE IKZF3 SERPINB2 THEMIS AKT1S1 TMEM258 SIPA1L3 PLBD2 ITGB1 DPF3 TBC1D7 RREB1 MAP3K12 EEF1A2 FLI1 FAM13B H2BC11 INPP5F NAA16 SEMA4C TPMT LIMD2 PMP22 DMXL1 SUSD3 ADAM23 ANP32A PIK3R3 ATP6V1E1 NKIRAS1 ADGRE2 TDRKH LONRF2 COX15 RCBTB2 MOB3B FYN FCGRT FOXO1 EXOG LAX1 TTC33 PGM2L1 TMEM41B DOCK5 STK16 MMGT1 CSNK2A1 RNF144B ATP11A AIDA FBXO10 ACOT7 SOCS6 RASSF1 FCHO2 DNM1 CAPN3 WBP4 MYO1B CDKN2D C5orf15 PSMB10 ACSL6 LRRC37B TUBB6 RBM38 MSRA PIEZO1 TMEM164 BACC1 TNNT2 RAB12 CTDSPL2 SGSM2 CLK2 SH3BP2 PLCB3 LEF1 MATR3 TMEM127 GOSR2 BLNK PNN CD151 ARMH3 TMPRSS13 CD101 PIANP AGAP2 ZC3HAV1 SLC1A3 TMPRSS3 GRINA ITGA9 FXR2 RPL36AL PRPS1 PSAP MGAT4A SMIM12 NT5DC3 DEF8 MRPS24 PDK4 MTMR4 WSB2 TNS1 NDST2 SGK3 RPL21 PPP2R2A HGSNAT C2CD4D LPCAT2 ZNF80 EOGT ARPC4 CD109 MAP3K9 RNF141 HELZ ELK3 EIF6 POM121C ZMYM6 NLK ARHGAP15 CERS6 TRIM25 SLC66A3 TRABD2A RADX SLC7A6 KLHL24 ATP6V1G1 RGPD8 HDAC7 ZNF581 TRIM52 VPS37B DHX36 MARCKS AURKA TMT1A HERC1 SLC25A44 USP47 POLR2E INTS3 RNF13 EMP1 SCART1 AP2B1 MTFR1L KLHL28 CMC2 CEP43 CXCR6 EPS8 ITK PCSK7 CA5B CHN1 BTBD3 TMED7 SEC11C HABP4 HEXIM1 RALGAPA1 CORO1A PNP SULF2 WDR44 MSANTD2 MCFD2 APBB1IP FZD1 KCTD5 ATF3 DIAPH1 RBM47 DDX6 SLC66A1 URGCP THBD CMTM1 ACAP2 NT5C3A CD244 RCAN1 CLPB EEPD1 POGLUT1 INPP5E SLAMF6 LXN U2AF1L4 TRA2A MRPL44 C11orf24 IBTK NOTCH3 LIX1L DCTN4 CENPM NKIRAS2 DGKE OLFM2 CDR2 ARID1A S100A3 SPOCK2 SLC39A10 WBP11 HOMER3 FKBP5 ALOX15B FHIP1B GFOD1 PRDM4 CRACR2A ANKRD36 MFSD2A ANO9 PPFIBP2 FAU MAL KCTD21 PLTP CDK2AP1 SPTY2D1 NRF1 LBH AGO1 IKBIP PVR SLAIN1 SP100 HSPA4L SLC16A1 PRPF38B LGMN ENOSF1 GLUD1 PHF21A MBOAT4 ITGB8 ATG16L1 IGSF3 GNB5 KCNA6 MRPL1 TMEM263 ANKRD13D AIM2 SRSF11 FAH B3GNT5 STARD3 PEG10 BAZ1B SENP7 SYNGR3 ZNF223 CNDP2 SRRT CASP4 TRIR IL5RA PIK3CB ADM5 CD226 ARFGEF1 ATXN7 CASS4 SUSD6 TBC1D10C SNED1 MADD ANKRD33B CCNH ELAPOR1 LRRC8B OBSCN ZNF792 ARRDC4 UBE2V2 PTP4A1 SKI SF3A2 SLA ORMDL2 ZDBF2 ATP6V1F PLBD1 XPO1 GDPD5 RFLNB ARHGDIB SORT1 FBXO34 KIAA0040 PRC1 DSG2 PCSK1N MFHAS1 KANSL3 TESC LTBP2 WWC2 UBE2E1 IL36R MICALL2 GLB1 RIOK3 MAFK MSH6 SH2D3C SKAP1 SNAI3 ATAD2B LRRC75A ZNF317 MAT2B RPS6KA2 SGO1 CASC3 ACAP1 CCR4 MPDU1 ARHGEF3 MED13L ADGRG5 GMEB1 SF1 APOLD1 PLAC8 DBN1 PTPRCAP PHF13 NFATC2 RNF125 FER NUDT22 SP4 MTMR3 MRPL14 MED25 ANGPTL4 CDK11B OS9 PYHIN1 AAK1 BCL6 PHKB ABCC3 CCDC107 ATG9B PAQR8 PRKACB VAMP3 RAN CD47 ERC1 ING1 SRSF7 YAF2 HS3ST3B1 AGPAT3 OMG MSL3 ATP11B TRAK1 GPR171 PDXP RHOH KDM3A CARMIL2 NLRC3 COL7A1 MYOF COLEC12 AHI1 NPAT SPPL2A JAK2 CLEC2D CCDC184 RAB13 MMRN2 BRK1 GM2A CARNS1 RCAN3 FBLN5 GNS TTC9 SLC27A3 PLA2G4A SH3GL1 FASLG CX3CL1 PHC1 KIF5C EIF4A2 HNRNPA0 C16orf54 ANKZF1 PPP1R16B NSD2 LAMB3 NCOR1 RBM33 TSEN54 CD6 RASAL3 PTPN7 PCED1B ATP6AP1 TENT4B CRKL WDR82 CRK GCC2 CNST ST3GAL4 MAPRE2 PKD2 PHIP TOX ATP6V1H RASAL2 TMEM63B RBM15 BCAR3 MYRF AARS1 ESPL1 ZNF365 LIMS1 PER1 PAK3 SOX4 LRRC8D LAG3 PTGES2 TIMMDC1 ZNF277 ARL4A GLI1 KLF12 EZH1 NAP1L5 SLC75A1 WASHC4 SNRNP200 SSR1 UBOX5 KMT2A RNPC3 ARFGEF2 MICALL1 MAP3K13 UBE2D2 POMT1 HMGN4 TLDC2 SERINC2 PDIA4 FGD4 PARP15 TGIF2 DHX38 NDST1 TRERF1 ARGLU1 CREBZF NKTR SEL1L IFITM5 RSBN1L ZFX ZPR1 RBM4 CGGBP1 FH ITGAV HSPB1 GGNBP2 MTCL2 S100A11 LZTS3 ZNF503 JAKMIP1 MAP3K20 LMBR1 MAX RBMS1 LAMTOR3 F3 SLC38A9 CD3D BRI3 LMNB1 MAP4K3 TMEM181 SH2D2A PQBP1 DHRS7 ZNF618 ZFTA HSP90AB1 P4HB NSUN3 NEIL3 SIN3A STMN3 SLC31A2 KIF21B SLC44A1 MOB1B SCRG1 OPHN1 DNMT1 SCML4 ADCY6 C1orf35 ADAM17 NXT2 BDKRB2 HERPUD2 HCAR2 TSPAN2 ZBTB45 ABRAXAS2 BTG2 WIPF1 APBB1 HMGXB4 CD96 CDK5R1 DAP DDIT4L FLT3LG TIGIT SEMA3C HROB FAM20C MYH9 L3MBTL3 GOLGA8B MPC2 ATM CD40LG SAR1B EMP2 PBX4 CANX FXYD1 PRDX1 WASL TCN2 OSBPL3 SDC4 ANKRD34A NECTIN3 TUBA1B CTNND1 SUCO BTLA WDR20 MIER1 DPH7 RAB10 NCCRP1 BEX5 MATCAP1 CCDC136 DEPTOR RAF1 HNMT CDS2 ZNF607 GIMAP7 COX7C ZXDB D2HGDH TIPARP ARNT LDHB YPEL2 SYK CARD11 RBM14 RAB5B MAGT1 ZNF639 GPR65 PHTF2 TENT5A FAM184A BATF CUBN MS4A1 PPM1D CIMAP1B AKAP5 KCTD7 RAB5A ZNF394 INPP4A B4GALT3 SEC13 SMURF2 STAM TAOK2 DICER1 CXorf38 NCMAP ATP2A2 ZNF14 TMEM94 TOMM40L TMEM81 FAM229A PCF11 PDE4D CTH HMOX2 PYM1 DYRK2 PLXDC2 MIB1 GRN BMI1 SNX13 PRPF39 HNRNPH2 MREG CCDC50 MAPK11 TESPA1 STEAP3 STK17A ITGB7 KLRB1 TNFSF11 DNAJC2 FOSL1 YDJC FKBP11 PAG1 ZRANB1 PLAAT4 KLF9 TRAPPC11 DPY19L1 PEPD SNX3 VTI1A SFMBT1 AGRN HTT PICK1 NLRP6 CD3G SDHAF1
